Paper: PMC10836828
Source: Rummagene, which extracts columns of genes from supplementary tables. Genes are given as human symbols even where the study used another organism, and not in the table's order.

Column: bvae005.nxml-Table_6-Unnamed_0
Genes (9): FH, MAX, NF1, RET, SDHA, SDHB, SDHC, SDHD, VHL
